Paper: PMC3600829
Gene lists read by software from the paper's tables and supplementary files (Rummagene). Names were converted to human gene symbols, whatever the organism studied; row order is not kept.

Column: fnins-07-00033.nxml--Sym
Caption: type of pathogen significantly influenced the expression profile. Table 3 (additional information in Table **A3**)  Function of genes from Table 3 (gene expression profile related to the type of pathogen)SEPHS1TRAF3IP3PIGWFOXRED1WWC2-AS2RNU2-1C14orf1LAS1LFHITNME1TESK2PSMA8BYSLZDHHC18N4BP2IPO4GPR18TET1SFXN2CHI3L2IKZF2
Genes (16): TMED8, DACH1, IPO11, AGFG1, NR3C2, HDC, MID2, IL18R1, FCER1A, VNN1, GRB10, PAG1, PDGFC, CPA3, IRAK3, ANKRD34B

Column: fnins-07-00033.nxml--Gene; fnins-07-00033.nxml--Genes
Genes (19): ZDHHC18, FHIT, NME1, SFXN2, CHI3L2, ERG28, TESK2, BYSL, SEPHS1, PIGW, TET1, IKZF2, N4BP2, TRAF3IP3, FOXRED1, PSMA8, GPR18, IPO4, LAS1L
